Gene lists read by software from the paper's tables and supplementary files (Rummagene). Names were converted to human gene symbols, whatever the organism studied; row order is not kept.

Genes (27): ARID1B, ARID5B, ASXL1, ASXL2, ATM, ATR, BRCC3, CARD11, CSF3R, CTCF, CUX1, DNMT3A, FAT1, FLT3, IKZF1, KMT2C, KMT2D, NOTCH2, PPM1D, PRPF40B, RUNX1, SETD2, SMARCA4, SMC1A, SPEN, TET2, TP53
Column: 12072_2026_11143_MOESM1_ESM.docx-0-Gene

Paper: PMC13812218
